Paper: PMC6375729 (part 3 of 3)
Source: Rummagene, which extracts columns of genes from supplementary tables. Genes are given as human symbols even where the study used another organism, and not in the table's order.

Column: mmc3.xlsx-S2I-Unnamed_8
Caption: See also Figure S1 and Tables S1 and **S2**  Table S2. Proteomics Datasets, Related to Figures 1, 2, 5, and 6
Genes (24): ACTL6A, CCNC, CCNH, CCNT1, CDK7, CDK8, CDK9, CHAF1A, CHD4, CSNK2A1, CSNK2A2, ERCC2, H1-0, H1-5, MED1, MRE11, NELFA, NELFB, POLR2A, RAD50, SSRP1, TAF1, TAF10, TAF4

Column: mmc3.xlsx-S2I-Unnamed_9
Caption: See also Figure S1 and Tables S1 and **S2**  Table S2. Proteomics Datasets, Related to Figures 1, 2, 5, and 6
Genes (35): ARID1A, BRD9, CCNC, CCNT2, CDK7, CDK8, CHAF1B, CSNK2B, ERCC2, ERCC3, GATAD2A, GTF2F1, H1-4, H1-5, HDAC1, HDAC2, MACROH2A1, MED1, MED10, MED4, MTA3, NELFB, PBRM1, POLR2A, POLR2B, RAD50, SMARCA4, SMARCA5, SUPT16H, TAF1, TAF10, TAF1L, TAF2, TAF5, TAF6

Column: mmc3.xlsx-S2I-Unnamed_10
Caption: See also Figure S1 and Tables S1 and **S2**  Table S2. Proteomics Datasets, Related to Figures 1, 2, 5, and 6
Genes (35): BCL7C, CDK9, CHAF1B, DAXX, DEK, ERCC2, ERCC3, GTF2F1, GTF2H1, H1-4, H2AC21, HDAC2, MACROH2A2, MED1, MED10, MED11, MED9, MTA1, MTA2, MTA3, NELFCD, PBRM1, POLR2B, POLR2C, POLR2D, POLR2H, RSF1, SMARCA1, SMARCA5, SMARCB1, TAF1L, TAF2, TAF3, TAF4, TAF6

Column: mmc3.xlsx-S2I-Unnamed_11
Caption: See also Figure S1 and Tables S1 and **S2**  Table S2. Proteomics Datasets, Related to Figures 1, 2, 5, and 6
Genes (35): BRD9, CHAF1B, DEK, ERCC3, GATAD2A, GTF2E2, GTF2F1, GTF2F2, GTF2H3, H1-3, H2AC21, H4C2, MACROH2A2, MBD3, MED10, MED11, MED14, MED4, MTA1, MTA2, NELFE, POLR2C, POLR2D, POLR2E, POLR2L, RBBP7, RSF1, SMARCA4, SMARCB1, SSRP1, TAF3, TAF4, TAF5, TAF6, TAF9B

Column: mmc3.xlsx-S2I-Unnamed_12
Caption: See also Figure S1 and Tables S1 and **S2**  Table S2. Proteomics Datasets, Related to Figures 1, 2, 5, and 6
Genes (30): DEK, DPF2, GATAD2A, GTF2E1, GTF2E2, GTF2F2, GTF2H1, GTF2H4, H4C2, H4C3, MED11, MED14, MED15, MED9, MTA1, MTA2, POLR2E, POLR2G, POLR2H, RBBP4, RBBP7, RSF1, SMARCA4, SMARCA5, SMARCC1, SSRP1, SUPT16H, TAF5, TAF6, TAF9B

Column: mmc3.xlsx-S2I-Unnamed_13
Caption: See also Figure S1 and Tables S1 and **S2**  Table S2. Proteomics Datasets, Related to Figures 1, 2, 5, and 6
Genes (28): GATAD2A, GTF2E2, GTF2F1, GTF2H1, GTF2H2C, H4C3, H4C4, MED10, MED14, MED15, MED16, MED17, MNAT1, MTA2, PBRM1, POLR2F, POLR2H, POLR2L, RBBP7, SMARCA5, SMARCB1, SMARCC2, SMARCE1, SSRP1, SUPT16H, TAF6, TAF7, TONSL

Column: mmc3.xlsx-S2I-Unnamed_14
Caption: See also Figure S1 and Tables S1 and **S2**  Table S2. Proteomics Datasets, Related to Figures 1, 2, 5, and 6
Genes (23): GATAD2A, GTF2F2, GTF2H2C, GTF2H3, H4C4, H4C5, MED11, MED15, MED16, MED17, MED19, MED20, POLR2G, POLR2I, RBBP4, SMARCA1, SMARCB1, SMARCC1, SMARCD1, SUPT16H, TAF7, TAF8, TAF9B

Column: mmc3.xlsx-S2I-Unnamed_15
Caption: See also Figure S1 and Tables S1 and **S2**  Table S2. Proteomics Datasets, Related to Figures 1, 2, 5, and 6
Genes (23): GTF2H1, GTF2H2C_2, GTF2H3, GTF2H4, H4C5, H4C6, MED12, MED16, MED17, MED19, MED20, MED21, POLR2H, POLR2L, RBBP7, SMARCA2, SMARCC1, SMARCC2, SMARCE1, TAF10, TAF8, TAF9B, TONSL

Column: mmc3.xlsx-S2I-Unnamed_16
Caption: See also Figure S1 and Tables S1 and **S2**  Table S2. Proteomics Datasets, Related to Figures 1, 2, 5, and 6
Genes (19): GTF2H2C, GTF2H3, GTF2H4, GTF2H5, H4C6, H4C8, MED13, MED17, MED18, MED19, MED20, MED21, MED23, POLR2I, SMARCA4, SMARCC2, SMARCD1, TAF10, TAF9B

Column: mmc3.xlsx-S2I-Unnamed_17
Caption: See also Figure S1 and Tables S1 and **S2**  Table S2. Proteomics Datasets, Related to Figures 1, 2, 5, and 6
Genes (20): GTF2H2C_2, GTF2H3, GTF2H4, GTF2H5, H4C8, H4C9, MED14, MED18, MED20, MED21, MED22, MED24, MNAT1, POLR2J, POLR2L, SMARCA5, SMARCD1, SMARCD2, SMARCE1, TAF10

Column: mmc3.xlsx-S2I-Unnamed_18
Caption: See also Figure S1 and Tables S1 and **S2**  Table S2. Proteomics Datasets, Related to Figures 1, 2, 5, and 6
Genes (17): GTF2H3, GTF2H4, GTF2H5, H4C11, H4C9, MED15, MED19, MED21, MED22, MED23, MED26, MNAT1, POLR2L, SMARCB1, SMARCD2, SMARCE1, TAF12

Column: mmc3.xlsx-S2I-Unnamed_19
Caption: See also Figure S1 and Tables S1 and **S2**  Table S2. Proteomics Datasets, Related to Figures 1, 2, 5, and 6
Genes (11): GTF2H4, GTF2H5, H4C11, H4C12, MED16, MED20, MED22, MED23, MED24, SMARCC1, SMARCE1

Column: mmc3.xlsx-S2I-Unnamed_20
Caption: See also Figure S1 and Tables S1 and **S2**  Table S2. Proteomics Datasets, Related to Figures 1, 2, 5, and 6
Genes (10): H4C12, H4C13, MED17, MED21, MED23, MED24, MED26, MNAT1, SMARCC2, SS18

Column: mmc3.xlsx-S2I-Unnamed_21
Caption: See also Figure S1 and Tables S1 and **S2**  Table S2. Proteomics Datasets, Related to Figures 1, 2, 5, and 6
Genes (10): H2AC21, H4C13, H4C14, MED18, MED22, MED24, MED25, MED26, MED29, SMARCD1

Column: mmc3.xlsx-S2I-Unnamed_22
Caption: See also Figure S1 and Tables S1 and **S2**  Table S2. Proteomics Datasets, Related to Figures 1, 2, 5, and 6
Genes (10): H2AC19, H4C14, H4C15, MED19, MED23, MED25, MED26, MED27, MED30, SMARCD2

Column: mmc3.xlsx-S2I-Unnamed_23
Caption: See also Figure S1 and Tables S1 and **S2**  Table S2. Proteomics Datasets, Related to Figures 1, 2, 5, and 6
Genes (10): H2AC21, H4C15, H4C16, MED20, MED24, MED26, MED27, MED30, MED31, SMARCE1

Column: mmc3.xlsx-S2I-Unnamed_24
Caption: See also Figure S1 and Tables S1 and **S2**  Table S2. Proteomics Datasets, Related to Figures 1, 2, 5, and 6
Genes (8): H2AC20, H4C16, MACROH2A1, MED21, MED25, MED27, MED29, MED4

Column: mmc3.xlsx-S2I-Unnamed_25
Caption: See also Figure S1 and Tables S1 and **S2**  Table S2. Proteomics Datasets, Related to Figures 1, 2, 5, and 6
Genes (8): H2AC19, H2AC20, H4C14, MACROH2A1, MED22, MED26, MED29, MED30

Column: mmc3.xlsx-S2I-Unnamed_26
Caption: See also Figure S1 and Tables S1 and **S2**  Table S2. Proteomics Datasets, Related to Figures 1, 2, 5, and 6
Genes (7): H2AC19, H4C15, MACROH2A1, MED23, MED27, MED30, MED31

Column: mmc3.xlsx-S2I-Unnamed_27
Caption: See also Figure S1 and Tables S1 and **S2**  Table S2. Proteomics Datasets, Related to Figures 1, 2, 5, and 6
Genes (6): H4C16, MACROH2A1, MED24, MED28, MED31, MED4

Column: mmc3.xlsx-S2J-Unnamed_1
Caption: See also Figure S1 and Tables S1 and **S2**  Table S2. Proteomics Datasets, Related to Figures 1, 2, 5, and 6
Genes (361): AATF, ACIN1, ACTL6A, ACTR5, ADNP, AKAP8, ALYREF, AQR, ASH1L, ATAD2, ATAD2B, ATAD5, ATP5F1C, AURKAIP1, BANF1, BCAS2, BCLAF1, BICRA, BMI1, BMS1, BOP1, BRD2, BRD3, BRD9, BRIX1, BRWD1, BRWD3, BUD31, C1orf226, CALU, CASC3, CBX4, CBX6, CBX8, CCDC12, CCDC9, CDC40, CDC5L, CDCA8, CEBPZ, CEP78, CHD1, CHD2, CHD3, CHD4, CHD8, CHD9, CHTOP, CIZ1, CLINT1, CLTC, COPB1, CRNKL1, CUL4A, CUL4B, CWC15, CWC22, DCAF13, DDB1, DDX10, DDX17, DDX18, DDX21, DDX27, DDX39A, DDX39B, DDX54, DHX8, DKC1, DNTTIP2, DYNC1H1, DYNLL1, EBNA1BP2, EFTUD2, EIF4A3, ERH, FBL, FLII, FYTTD1, GANAB, GATAD2A, GATAD2B, GPALPP1, GTF2I, GTPBP4, H2AX, H3-3A, H3C13, H4C11, HASPIN, HAX1, HDAC1, HEATR1, HERC2, HMGXB4, HNRNPA2B1, HNRNPC, HNRNPF, HNRNPH1, HNRNPH2, HNRNPK, HNRNPUL1, IGF2BP1, IGF2BP3, IKZF5, ILF2, ILF3, IMP3, IMP4, INCENP, ING4, ING5, INO80, ISY1, JADE3, KAT7, KHDRBS1, KIF7, KMT2A, KMT5B, KMT5C, KPNB1, LARP1, LAS1L, MACROH2A1, MAGOH, MATR3, MBD3, MDN1, MEAF6, MFAP1, MKRN2, MOV10, MPHOSPH10, MRPL23, MRPL24, MRPL28, MRPL41, MRPL47, MRPS16, MRPS17, MRPS18B, MRPS22, MRPS25, MRPS26, MRPS27, MRPS34, MRPS6, MRTO4, MSH6, MSI1, MYBBP1A, NAT10, NCBP1, NCBP2, NCBP3, NDUFA10, NDUFS2, NDUFS3, NEURL4, NIFK, NIP7, NKAPL, NKTR, NOC4L, NOL10, NOL11, NOL9, NOM1, NOP16, NOP2, NOP53, NOP58, NOS1AP, NSA2, NSD2, NUMA1, NVL, PABPC1, PABPC4, PABPN1, PARP1, PCBP2, PCGF2, PELP1, PES1, PHC1, PHC2, PHC3, PHIP, PLRG1, PNN, PPIE, PPIL1, PRKRA, PROX1, PRPF19, PRPF38A, PRPF8, PTPN13, PUM3, PWP2, PWWP2B, RAI14, RALY, RBBP4, RBM22, RBM39, RBMX, RCL1, RCN1, RCN2, RFC2, RFC3, RFC4, RFC5, RING1, RNF2, RNPS1, RPF2, RPL11, RPL12, RPL13A, RPL14, RPL15, RPL17, RPL18A, RPL21, RPL23, RPL28, RPL3, RPL30, RPL31, RPL34, RPL35A, RPL36A, RPL37A, RPL5, RPL6, RPL7A, RPL7L1, RPL8, RPLP0, RPS11, RPS13, RPS15, RPS15A, RPS16, RPS17, RPS18, RPS19, RPS2, RPS20, RPS25, RPS26, RPS27A, RPS3, RPS3A, RPS5, RPS6, RPS7, RPS9, RRP1, RRP12, RRS1, RSF1, RSL1D1, RUVBL1, RUVBL2, SAP18, SARNP, SCMH1, SCML1, SDF4, SENP3, SETD5, SF3A1, SF3A3, SF3B1, SF3B2, SF3B3, SF3B4, SF3B6, SLC25A11, SLC25A3, SLC25A6, SMARCA4, SMARCC1, SMARCD1, SMU1, SNRNP200, SNRNP40, SNRPA1, SNRPB2, SNW1, SRRM2, SRSF1, SRSF10, SRSF12, SRSF3, SRSF4, SRSF6, SRSF7, SRSF8, SRSF9, SSB, SSRP1, SUPT16H, SYF2, TARDBP, TBL3, TEX10, TIMM50, TOP2A, TRA2A, TRA2B, TRIM27, TRIM28, TRIOBP, TUBB, TUBB2A, TUBB3, TUBB4B, TUBB6, UACA, UBR5, UPF1, UTP14A, UTP15, UTP18, UTP20, UTP3, UTP4, UTP6, WDR12, WDR18, WDR3, WDR36, WDR43, WDR46, WDR75, XAB2, XRCC6, XRN2, YBX1, YBX3, YTHDC1, YWHAE, ZBTB11, ZC3H11A, ZC3H14, ZC3H18, ZFX, ZMYND8, ZNF280C, ZNF281, ZNF512, ZNF687, ZNF711, ZNF800, ZNRD2

Column: mmc3.xlsx-S2K-Unnamed_2
Caption: See also Figure S1 and Tables S1 and **S2**  Table S2. Proteomics Datasets, Related to Figures 1, 2, 5, and 6
Genes (51): AGTPBP1, AP3B1, AP3B2, AP3D1, AP3M1, AP3M2, AP3S1, ARHGAP10, ARK2N, ARRB2, BICRA, BLOC1S1, BLOC1S4, BLOC1S6, BRD2, BRD3, BRD4, CSNK2A2, CTBP2, CWC22, CWC27, DKC1, DTNBP1, ELAC2, EPB41L2, HEATR3, HMGCS1, HSPBP1, IWS1, JMJD6, JMY, KPNA1, MLLT3, NAF1, NEDD8, NOLC1, PNN, POP1, RABL6, RANBP6, RDH13, SHQ1, SMARCC1, SMARCD1, SNAPIN, SPC25, SRP14, SRRM2, TCOF1, TUBA1B, UBTF

Column: mmc3.xlsx-S2M-Unnamed_2
Caption: See also Figure S1 and Tables S1 and **S2**  Table S2. Proteomics Datasets, Related to Figures 1, 2, 5, and 6
Genes (247): AATF, ACTR5, ACTR8, AFF1, AFF4, AGTPBP1, ANKRD11, ANLN, ARL6IP4, ASH2L, ATAD5, BBX, BCL11A, BCORL1, BICRA, BMS1, BPTF, BRD1, BRD2, BRD9, BTAF1, CACTIN, CASP8AP2, CASZ1, CBX2, CBX4, CCDC66, CCNT2, CDC73, CDCA2, CDK7, CDYL, CENPC, CENPT, CETN2, CHD1, CHD2, CHD6, CHD8, CHD9, CLSPN, CMTR1, COL11A1, CTCF, CTR9, CWF19L2, DDX41, DDX49, DHX35, DMD, DNMT3A, DOT1L, DPCD, E2F6, EHMT1, EHMT2, ELAC2, ELOA, ELOB, ELOC, ERCC3, ERCC6, ERICH1, ESF1, ESS2, GON4L, GPALPP1, GPATCH4, GTF2E1, GTF2H1, GTF2H4, GTF3C2, H2AZ2, H2BC18, HDGF, HEATR1, HLTF, HMGB1, HMGB3, HMGXB4, HOXA10, IMP3, ING4, INO80, INO80B, INO80C, INO80E, INTS1, IWS1, JADE3, KANSL3, KAT6A, KAT7, KDM1B, KDM2B, KMT2A, LEO1, LIG3, LRTM3, LSM5, MBTD1, MCM10, MEAF6, MECP2, MED1, MED14, MED8, METTL3, MGA, MIS18A, MIS18BP1, MLLT1, MLLT10, MLLT3, MLLT6, MNAT1, MORC2, MORC4, MPHOSPH10, MRTFA, MSL1, MYBL2, NAF1, NFIA, NFIC, NFRKB, NIFK, NIPBL, NLRC5, NOL11, NOL6, NOL7, NSD1, NSD2, NSD3, NSFL1C, NSRP1, NUSAP1, OIP5, ORC2, PAF1, PBRM1, PCGF6, PCID2, PCLO, PHC2, PHF14, PHF2, PHF21A, PHF8, PHIP, PHOX2B, PIAS4, PINX1, POLR1A, POLR1B, POLR1C, POLR1E, POLR1G, POLR2F, POLR2H, POLR3A, PPIL2, PRC1, PRDM15, PRDM2, PUM3, PWP2, RAB11FIP3, RBMX2, RFC4, RNF169, RP9, RPP40, RPS12, RRN3, RRP9, RSBN1, RSF1, RTF1, SARS2, SBNO1, SDAD1, SGO2, SKP1, SNRPF, SPAG7, SRFBP1, STAU2, STK10, SUPT16H, SUPT20H, TAF1, TAF2, TAF3, TAF4, TAF5, TAF6, TAF7, TAF8, TAF9, TBL3, TFDP1, TOP1, TOPBP1, TSR1, TTC14, TUBA1B, TXNDC9, UBE2I, UBTF, UBXN1, UBXN7, USP11, UTP15, UTP4, WBP4, WDR3, WDR36, WDR43, WDR5, WDR75, WDR87, WRNIP1, XIRP2, XRCC1, YJU2, ZBED4, ZBTB14, ZBTB21, ZBTB4, ZFY, ZHX3, ZMAT2, ZMYND8, ZNF148, ZNF174, ZNF281, ZNF292, ZNF362, ZNF420, ZNF536, ZNF592, ZNF629, ZNF644, ZNF687, ZNF711

Column: mmc3.xlsx-S2N-Unnamed_2
Caption: See also Figure S1 and Tables S1 and **S2**  Table S2. Proteomics Datasets, Related to Figures 1, 2, 5, and 6
Genes (272): ABRAXAS2, ACIN1, ACTG1, ACTL6A, ADNP, AFG3L2, AGL, AGTPBP1, ALB, ANAPC1, ANAPC4, ANXA2, AP2A1, AP2A2, AP2M1, APEX1, ARID1A, ARRB2, ATAD3A, ATP5F1C, ATP5PD, BANF1, BAZ1A, BAZ1B, BMS1, BPTF, BRD2, BRD4, BRD9, BTF3, C15orf40, C3, C4A, CBX1, CBX3, CBX5, CCDC124, CCDC86, CDC16, CDC27, CDK7, CGGBP1, CHAF1A, CHAF1B, CHD1, CHD4, CHD8, CHID1, CHMP1A, CKAP5, COPS7B, CORO1C, COXFA4, CSNK2A1, CSNK2A2, CSNK2B, CSTF2T, CWC27, DDX17, DDX18, DEK, DMAP1, DNAJC10, DNAJC9, DNMT1, EMD, EMG1, EPM2A, ERCC2, ERCC3, GATAD2A, GATAD2B, GLYR1, GOT2, GPI, GTF2H1, GTF2H2C_2, GTF2H3, GTF2H4, GTF2H5, GTF3C1, GTPBP4, H1-0, H1-10, H1-2, H1-4, H2AC21, H2AC7, H2AC8, H2AX, H2AZ1, H2BC26, H2BC3, H3C7, H4C11, HBA2, HDAC1, HDGFL3, HEATR1, HELLS, HIRIP3, HMGA1, HMGA2, HMGN1, HMGN2, HMGN3, HMGN5, HMGXB4, HNRNPM, HP1BP3, HPX, KAT7, KBTBD8, KIF4A, LIG3, LRWD1, MACROH2A1, MACROH2A2, MDC1, MECP2, MED1, MED23, MKI67, MORF4L1, MORF4L2, MPG, MRTO4, MSH3, MTA1, MTA3, MYBBP1A, NAT10, NFRKB, NFYC, NIPBL, NOP2, NOP56, NOP58, NSA2, NSD2, NSD3, NUMA1, ORC2, ORC4, ORC6, PARP1, PAXX, PBRM1, PDCD6, PHIP, PIP4K2A, PIP4K2C, PNKP, PNN, POGZ, POLB, POLR2A, POLR2E, POLR3A, POLR3B, POLR3C, PRKACA, PRKDC, PSIP1, PWWP2B, QPCT, RAB11B, RALY, RCC1, RECQL, RFC1, RFC2, RFC3, RFC5, RIF1, RLIG1, RNF2, RPL12, RPL13, RPL15, RPL18, RPL18A, RPL19, RPL21, RPL27, RPL27A, RPL28, RPL3, RPL30, RPL34, RPL35A, RPL36, RPL36A, RPL4, RPL6, RPL7, RPL7A, RPL8, RPL9, RPLP0, RPS13, RPS15A, RPS23, RPS9, RSF1, RSL1D1, SAP18, SCML2, SEC13, SEC61A1, SF3B5, SLC25A3, SMARCA1, SMARCA4, SMARCA5, SMARCB1, SMARCC1, SMARCC2, SMARCD1, SMARCD2, SMARCE1, SMCHD1, SNRPA, SNRPB2, SNRPE, SNRPG, SRP14, SRSF1, SSRP1, STAT1, SUPT16H, TAF1, TAF10, TAF12, TAF2, TAF3, TAF5, TAF6, TAF7, TAF8, TAF9B, TBL3, TFAM, TIMM8A, TIMM8B, TMPO, TOP1, TOP2A, TOP2B, TP53, TPX2, TRA2B, TTF2, TUBA1A, TUBA1B, TXNDC9, UBTF, UBXN1, UHRF1, USP39, UTP14A, VRK1, WDR12, WDR36, WDR43, XRCC1, XRCC5, XRCC6, YY1, ZNF207, ZNF711, ZNF740
